Source: Rummagene, which extracts columns of genes from supplementary tables. Genes are given as human symbols even where the study used another organism, and not in the table's order.

Genes (715): ABLIM2 ABR ABTB2 ABTB3 ACBD5 ACER3 ACTN1 ACVR1B ADAM33 ADCYAP1 ADD2 AEBP2 AFF2 AGAP2 AGL AHCTF1 AHCYL1 AKAP7 ALPK3 AMOTL1 AMOTL2 AMPD2 ANAPC11 ANAPC7 ANGPT1 ANKIB1 ANKRD12 ANKRD26 ANKRD44 AP1G1 APBB2 ARAP2 ARFGEF2 ARHGEF2 ARHGEF6 ARID1A ARID2 ARL15 ASTN2 ATF3 ATF6 ATF7IP ATP11B ATP8A1 AUH AVL9 AXIN2 AZIN1 B2M B3GNT9 BACH2 BAHD1 BCL11A BCL11B BCL7B BICRA BLOC1S2 BMP1 BRD9 BSDC1 BTBD8 BTG3 CACNB2 CADM2 CALU CAMK1D CAMK2D CASP3 CAV2 CBL CCDC142 CCDC50 CCNB2 CCNC CCNL1 CCNT1 CCR9 CD226 CD4 CDH1 CDH12 CDK13 CDK17 CDK9 CDS1 CENPB CEP85L CFL2 CHD8 CHIC1 CHML CILK1 CLCN3 CLCN4 CLEC6A CLIC4 CLIP4 CLOCK CMPK1 CMTM7 CNKSR3 CNR1 CNTFR CNTN4 COG2 COL11A1 COL20A1 COL25A1 COLQ COPS2 CPEB2 CPEB3 CPLX3 CPSF4 CREB1 CREM CRTC2 CRTC3 CRYBG3 CSF1 CSRNP1 CSRNP2 CTAGE1 CTNND2 CTTNBP2NL CUL2 CYB561D1 CYB5B CYB5R5 CYBB CYFIP2 CYP26B1 CYP3A43 CYRIB DACH1 DACH2 DACT3 DAG1 DBNDD2 DBNL DCAF4L2 DCBLD2 DCHS1 DCLK3 DCTN5 DDX31 DENND5A DGKB DICER1 DIP2B DKK2 DLG2 DLL1 DNAJC21 DND1 DOK4 DOLPP1 DPP10 DPY19L4 DPYSL2 DPYSL3 DSC3 DSTYK DYRK2 EBF3 EDNRB EIF1AX EIF3J EIF4G2 EIF5 ELAVL1 ELMO2 ELOA EMB EMC6 EMX1 EPC1 ESR2 EYA4 F2RL3 FAM120C FAM135A FARP1 FBXO11 FBXO31 FBXO32 FCF1 FFAR2 FGF1 FGF14 FGL2 FHIP2B FLOT1 FLVCR2 FMNL2 FMNL3 FNDC5 FOXH1 FOXP2 FRK FRS2 FTMT FZD3 FZD4 GALNT1 GAPVD1 GARIN5B GDPD1 GIGYF1 GJD4 GLDN GLG1 GLS GNA13 GOSR2 GPR63 GPRC5A GRAMD1C GRB10 GRHL2 GRIA2 GRM1 GRPEL2 GSTCD GTF3C4 GTPBP10 GUCD1 GXYLT1 HAND2 HERC3 HERPUD2 HHIPL2 HIC2 HIF1A HIF1AN HIPK1 HIVEP2 HK2 HLA-DOB HNF1A HNRNPLL HNRNPR HNRNPUL2 HORMAD1 HOXA11 HOXA5 HOXC13 HOXC8 HR HS2ST1 HS6ST2 HSDL1 HSPA5 HSPG2 HYCC2 IFNAR1 IGBP1 IGLON5 IGSF11 IL13RA1 IL18BP IL20RB IL21R IL34 IL6R INPP1 INSC INTU IPO11 IPO9 IQSEC2 IREB2 IRF6 IYD JAZF1 JMJD8 JPT1 KALRN KANK1 KAT6A KAT6B KBTBD3 KCNJ14 KCNN3 KCTD15 KCTD20 KDM2A KDM4A KHDRBS3 KIAA0408 KIAA1549 KL KLF13 KLF7 KRT6C KRTAP4-5 LAMB3 LATS2 LBH LDLRAD3 LENG9 LGI4 LIN28B LLGL1 LMAN2L LMNB1 LPAR1 LPL LRIG1 LRRC32 LYSMD1 M6PR MAB21L1 MAN1A2 MAP10 MAP1B MAP2 MAP3K1 MAP3K11 MAP3K2 MAP3K5 MAP4K5 MAPKAPK2 MAPKAPK3 MBNL3 MBOAT2 MCTP1 MED8 MEX3B MFAP3 MFRP MGAT1 MIER3 MINAR1 MINK1 MLLT6 MLXIP MME MOB1B MPPED2 MPRIP MRFAP1L1 MTF2 MYCBP2 MYO5A N4BP2L2 NAB1 NAF1 NAGA NALCN NAT2 NBPF14 NCAN NCOA2 NDRG3 NDUFA2 NEGR1 NEO1 NEUROD4 NEXMIF NFAT5 NFATC2 NFATC4 NFIB NGRN NKRF NPNT NR2C2 NR5A2 NR6A1 NUMB NUP153 NUP205 NUP54 NUP62 NYAP2 OAZ1 OGDH OPN4 OSBP2 OXSR1 PABPC4L PAIP2 PARM1 PAX5 PAX9 PBRM1 PC PCDH11Y PCDH19 PCDHA6 PCDHA9 PCDHAC1 PCGF3 PDE10A PDE11A PDGFA PDZD2 PEA15 PEG10 PEX5 PEX5L PEX6 PGGHG PHF19 PHF8 PHLPP1 PIK3C2A PIK3CD PIKFYVE PITPNA PKNOX1 PLAGL1 PLCXD2 PNRC1 POLD4 POT1 POU2AF1 PPARD PPBP PPP1R12B PPP1R9A PPP2R2A PPP3CA PPP6C PRDM15 PREB PRKAA1 PRKAA2 PRKCE PRKG1 PRM1 PROM2 PRP4K PRR14L PRRT2 PRRX1 PRSS8 PSMB11 PTAR1 PTER PTGER4 PTGFRN PTPN12 PTPN13 PTPRE PTPRF PURA PYGO2 QTMAN RAB14 RAB1A RAB6A RAB6B RAD21 RAI2 RANBP17 RAP1A RAP2B RAPGEF2 RAPGEF3 RARG RASA1 RASSF8 RBFOX1 RBM24 RBM27 RBPJ RC3H1 RCN2 RETREG1 RFC5 RFFL RGCC RGS4 RGS5 RHBDL3 RHOBTB1 RIMS2 RIMS3 RIN1 RIPOR2 RNF144A RNF40 RNF44 RNF6 RORA RPH3A RPL26 RPS6KA3 RSBN1 RSF1 RSPO4 RTL9 RTN3 S100PBP SAMD4B SAMD9L SAP130 SATB1 SATB2 SBNO1 SCARB2 SCN2A SCP2 SEC24A SEC24C SEC31B SEMA4D SEMA4F SEPHS1 SEPSECS SERF1A SERF1B SERPINF2 SERTAD1 SGIP1 SGMS1 SGMS2 SGSM2 SH2D1A SH2D1B SH3PXD2A SHANK1 SHANK2 SIKE1 SLC17A9 SLC1A2 SLC1A4 SLC20A2 SLC24A3 SLC25A45 SLC2A13 SLC39A14 SLC41A3 SLC43A2 SLC46A3 SLC6A1 SLC6A6 SLC9C2 SMARCA2 SMUG1 SMYD4 SNN SNRK SNRNP200 SNX18 SOAT1 SORBS1 SORBS2 SOX21 SOX5 SP3 SP6 SPARC SPATA2L SPOCD1 SPOPL SPRED1 SPTLC2 SREBF2 SSX2IP ST13 ST6GAL1 STAG2 STAU2 STC1 STEAP3 STK40 STRBP STRN STX12 STX5 SUPT16H SUSD2 SUSD5 SYDE2 SYVN1 TACC1 TACC2 TACR1 TAF1L TAF5L TAGLN2 TANC2 TAOK3 TARBP2 TBC1D12 TBC1D16 TBL1X TBX18 TBXA2R TCEANC2 TCF7 TCHP TDG TENM1 TENT4A TENT5B TESK2 TEX261 TEX30 TFRC TGFBRAP1 THBD THPO THRSP THUMPD2 TINF2 TLCD4 TLK1 TM9SF3 TM9SF4 TMBIM4 TMC8 TMED10 TMEM130 TMEM161B TMEM178B TMEM184A TMIE TMLHE TMPRSS11F TNFSF9 TNNI1 TNR TNRC6C TNS1 TOMM5 TOX2 TOX4 TPP2 TRAT1 TRIM33 TRIM66 TRIM71 TRIM73 TRIM74 TRIOBP TRMT10B TRPC3 TRPM7 TRPS1 TSGA10 TSHZ1 TSHZ3 TSPAN17 TSTD2 TTC39A TTC39B TUBB2B TXNRD3 UBE2E2 UBE2K UBE2V2 UBP1 UBR2 UCN2 UPF3A USP16 USP2 USP25 USP46 USP49 VAPB VAV3 VCP VDAC1 VEZT VIRMA VKORC1 VLDLR VPS26B VPS53 VTI1A WASF3 WDR3 WDR5 WDR72 WFS1 WNK1 WWC1 XKR9 YAP1 YTHDF3 YWHAE ZBTB38 ZBTB44 ZBTB47 ZFP30 ZFP36 ZFYVE1 ZMIZ1 ZNF117 ZNF16 ZNF236 ZNF254 ZNF260 ZNF280D ZNF341 ZNF37A ZNF384 ZNF483 ZNF512 ZNF558 ZNF569 ZNF615 ZNF624 ZNF662 ZNF667 ZNF681 ZNF770 ZNF790 ZNHIT6 ZSWIM6
Column: ott-12-1979.nxml--Target_gene
Caption: genes of hsa-mir-16-2, hsa-mir-31, and hsa-mir-484, as predicted by five programs, are listed in **Table 6**  Target genes of three microRNAsNR2C2MLXIPSTAU2ATF7IPPRKAA2ZNF16RHBDL3GPRC5AARID1AKHDRBS3UCN2CTNND2KLF13IQSEC2RAB6BTFRCSLC24A3KCNN3APBB2TACC2NDRG3DICER1SPRED1NFAT5BAHD1RTL9KLF7PRSS8PIK3C2AFNDC5ZNHIT6BTBD11PHF8ZNF662TMPRSS11FCCNCFZD4SATB2SLC43A2RSF1RAP2BFMNL3TM9SF4PPP1R12BSLC39A14AKAP7HOXC13RAB14PPBPKIAA1429KRT6CFTMTIGSF11RSBN1SEPHS1PDZD2TBXA2RLBHPRKCESH2D1AGXYLT1LATS2CAMK2DSYDE2KIAA1024ELAVL1DCBLD2MAP4K5RGS4MAP1BPPP1R9APAX9KANK1WNK1WDR5SLC1A2INSCNUP153MBOAT2RNF144AMYO5AVPS26BTNS1NR5A2SLC6A6PPP2R2AMGAT1RHOBTB1IL34ZNF384RASA1TMED10ZFP30PSMB11VAV3CRYBG3PEX5RETREG1PPP3CANUMBPCCEP85LYWHAEBACH2EIF5VEZTTACC1UBE2KTM9SF3SGMS1ARHGEF2COPS2SPARCCACNB2ZSWIM6CLCN3AHCYL1JAZF1RIMS3TESK2HIF1ANKCTD20STX12OXSR1CLOCKEDNRBATF6VAPBBICRAVPS53MBNL3OSBP2MFAP3CCNT1ATP8A1SIKE1HERPUD2PTGFRNEPC1GNA13RPH3AMAP3K1CBLJMJD8STK40FZD3PPP6CSUPT16HEBF3PRR14LNFATC2PTPRFHSPG2RSPO4PLCXD2AGAP2DOLPP1M6PRCMPK1SLC46A3AP1G1TBC1D16THUMPD2LDLRAD3FARP1PREBDND1ANAPC11SEC24CSLC1A4UPF3ATBL1XCDS1TAGLN2CD4HRRPL26TNNI1IPO9COG2MAP10SPOCD1HIC2GUCD1SGMS2MCTP1ST6GAL1UBR2NFIBYTHDF3USP2SEC31BSH3PXD2ASPTLC2GLG1DCTN5SHANK1S100PBPAMPD2NBPF14DACH2ZNF341TRIOBPCCR9TACR1KALRNOGDHCYFIP2CYP3A43TRPS1DCHS1TARBP2NCANSERPINF2EMC6THPOTMEM184ATRMT10BMLLT6ZBTB47TCEANC2TEX261NR6A1MPRIPTRIM66EIF4G2SERTAD1NEUROD4DBNDD2PAX5IPO11RFC5GRB10RNF40SORBS2CYB561D1GAPVD1SLC41A3MAP2POU2AF1CREMHHIPL2NAGARTN3NPNTIL6RRFFLSLC25A45WASF3OPN4FAM46BDBNLADD2DPYSL3VTI1ACENPBLRRC32TOX4SNRNP200PHF19FBXO31IL18BPSEMA4FGTDC1COLQPRM1LMAN2LLPLWWC1MAP3K11ANGPT1ZNF37ASGSM2EMX1LENG9FBXO11HNF1ASPATA2LTXNRD3CPSF4NEO1TCF7HOXA5MTF2PIK3CDNCOA2RIN1TRIM71DDX31ACBD5ABRGPR63RARGYAP1RANBP17POLD4FAM160B2LYSMD1PPARDCOL20A1SCP2IL20RBTMC8SOX5MAPKAPK3ZNF667GRAMD1CCRTC2SERF1BFLVCR2TRIM74STAG3L3PKNOX1SOX21GLDNHOXC8FFAR2SH2D1BKDM4ABCL7BPCDH19SERF1AEIF3JNGRNC3ORF62MYCBP2PDE11AAXIN2BRD9CLCN4FCF1SUSD5SP6LAMB3MFRPTHRSPMED8CCDC142FOXH1LGI4CHD8VLDLRPGGHGCSRNP1N4BP2L2CYB5BPROM2CNTFRSEMA4DDOK4TOMM5DKK2DACH1CLEC6ATTC39ATGFBRAP1VCPF2RL3SNNARL15CNKSR3IGBP1TINF2SMYD4ACVR1BIL21RDACT3PDGFANUP62TAF1LCDH1MRFAP1L1NDUFA2CCNL1COL25A1HERC3TRIM73C9ORF62SMUG1PYGO2PEX6CTAGE1IGLON5ESR2LIN28BCTTNBP2NLGJD4SREBF2TSTD2GIGYF1SLC6A1GTF3C4TMIEHIPK1HIVEP2ANAPC7THBDPTGER4HOXA11IFNAR1JPT1FGF1PTPREDPYSL2SORBS1NUP54RIMS2STEAP3ABLIM2TNRC6CTNFSF9PIKFYVECPLX3PEA15KIAA1549SLC20A2CDK9MAPKAPK2CSF1PITPNACSRNP2NFATC4AVL9POT1HLA-DOBDAG1STX5PRPF4BSTRNCRTC3B3GNT9WFS1SLC17A9TRIM33KCNJ14TSPAN17ELMO2RAPGEF3GTPBP10TSGA10ZFYVE1ADAM33MINK1NAF1VKORC1TNRPNRC1PRRT2SAMD4BGOSR2TMEM130FAM71E2DCLK3TMEM56TRAT1ALPK3GRPEL2RIPOR2MAN1A2STC1ZMIZ1TCHPBSDC1TOX2FLOT1GRM1BMP1WDR3HK2PCDHA9XKR9CYB5RLSUSD2RBM24DLG2DENND5ASAP130CCNB2C22ORF29CMTM7PRKG1PTERFAM49BTSHZ1KIAA2022PRDM15KAT6AKCTD15DIP2BNEGR1ACTN1ZBTB44ABTB2CNR1PCDH11YRAB1AFAM135AANKRD44CFL2PHLPP1STAG2LMNB1SHANK2TANC2MAP3K5ELOASNRKCLIC4DGKBTENM1AMOTL2PBRM1ANKRD12ZNF260GLSGRHL2KDM2AGDPD1PTPN12SBNO1MPPED2IL13RA1CASP3SYVN1USP16FAM120CTMBIM4INTURAB6APABPC4LCPEB2FAM126BCNTN4SEC24ATLK1R [...]

Paper: PMC6430069
